Paper: PMC5106228
Gene lists read by software from the paper's tables and supplementary files (Rummagene). Names were converted to human gene symbols, whatever the organism studied; row order is not kept.

Column: ott-9-6885.nxml--Gene
Caption: study population, the logistic regression analysis was performed in dominant model. As listed in **Table 2**  Association between CRC risks and top ten high-risk SNPsZNF831ABATST6GALNAC3SLC9A9TOMM20PDP2ENAHPITRM1LIFR
Genes (9): TOMM20 ABAT ZNF831 LIFR ENAH PITRM1 PDP2 SLC9A9 ST6GALNAC3

Column: ott-9-6885.nxml--Unnamed_0
Genes (6): PITRM1 ABAT ZNF831 SLC9A9 ST6GALNAC3 PDP2
